Gene lists read by software from the paper's tables and supplementary files (Rummagene). Names were converted to human gene symbols, whatever the organism studied; row order is not kept.

Genes (60): GDF6, ADH1B, AOC1, IL6, NWD2, RGS8, DES, PLA2G2E, IPCEF1, GALNT5, B3GALT2, OBP2B, WNT3A, C1QTNF12, SOD3, HAND2, SERPINA5, COL26A1, CCN4, MMP10, CLPSL2, IL37, RAG2, CSF3, SOSTDC1, CSMD1, FAM180B, NPY5R, FAM163A, CYP4B1, SPAG6, SPRR1B, PIWIL1, SLC5A7, TRIM54, FGF10, GDF10, PNLDC1, CAMK1G, APOD, ADIPOQ, IFNE, VTCN1, TCN1, KCNIP1, CA9, AMBP, NOS1, SHH, NTS, DLX6, TAS1R1, TBXT, SERTM1, MYL2, CADPS, RBM24, GAS2L2, CD300LG, CSAG1
Column: fendo-13-865909.nxml--Symbol
Caption: regression model was applied to the PTC RAI therapy cohort (n = 289) ( **Table 2**)  The univariate COX analysis of 64 signatures in the RAI therapy cohortC1QTNF12TAS1R1PLA2G2ECYP4B1VTCN1SPRR1BFAM163ARGS8B3GALT2CAMK1GWNT3ATRIM54SLC5A7IL37GALNT5DESCADPSADIPOQAPODSOD3NWD2ADH1BNPY5RHAND2FGF10KCNIP1RBM24CLPSL2IPCEF1PNLDC1TBXTSOSTDC1IL6DLX6COL26A1AOC1SHHCSAG1CSMD1GDF6CCN4IFNECA9AMBPOBP2BRAG2FAM180BTCN1MMP10SPAG6GDF10NTSMYL2NOS1PIWIL1SERTM1SERPINA5GAS2L2CSF3CD300LGhsa-mir-486-3phsa-mir-486-5phsa-mir-514a-3phsa-mir-514a-5p

Paper: PMC9132198
